Source: Rummagene, which extracts columns of genes from supplementary tables. Genes are given as human symbols even where the study used another organism, and not in the table's order.

Genes (8): F8, F5, F2, F9, F7, ATP5PF, F3, F10
Column: entropy-27-01061.nxml-Table_4-Abbreviation

Paper: PMC12563797
